Paper: PMC9307813
Source: Rummagene, which extracts columns of genes from supplementary tables. Genes are given as human symbols even where the study used another organism, and not in the table's order.

Column: 41523_2022_449_MOESM2_ESM.xlsx-Table2-Mutation_Details-Unnamed_3; 41523_2022_449_MOESM2_ESM.xlsx-Table3-TCGA_Somatic_Mut_Freq-Supplementary_Data_File_Table_3_TCGA_somatic_mutation_frequency_of_the_17_differentially
Caption: There was no difference in tumor mutational burden between the two cohorts (Fig. **1**)  Supplementary Data File
Genes (16): ATP8B1, BEGAIN, CD55, CEACAM1, CENPE, DSCAM, FER1L6, HLA-A, HRNR, MUC4, OLFML2B, PAPLN, PI4KA, RYR1, UNC13B, URB1
